Paper: PMC6592777 (part 4 of 13)
Gene lists read by software from the paper's tables and supplementary files (Rummagene). Names were converted to human gene symbols, whatever the organism studied; row order is not kept.

Column: NIHMS1525330-supplement-Dataset_3.xlsx-Clone_6_vs_4_protein_list-Symbol
Caption: clones (DCAF16−/−) compared to three wild type DCAF16 clones (DCAF16+/+) (Supplementary Fig. 6a-c and **Supplementary Dataset 3**)
Genes (837): AAMP, ABCD3, ABCF1, ACAT1, ACIN1, ACLY, ACTA1, ACTA2, ACTB, ACTBL2, ADAR, AFG2A, AHCYL1, AKT1S1, ALDH18A1, ALDH2, ALYREF, ANAPC4, ANAPC7, ANKHD1, ANKRD17, ANKRD28, ANKRD52, ANLN, AP2A1, AP2A2, AP3B1, AP3D1, AP3M1, APOBEC3C, ARGLU1, ARHGEF2, ARID4B, ARK2N, ARL6IP4, ARRB2, ASCC3, ATAD3A, ATP10B, ATP6V1A, ATP6V1B2, ATP6V1G1, ATRX, ATXN2L, AURKA, BAG2, BCAS2, BCLAF1, BICD2, BIRC6, BMS1, BOLA2B, BOP1, BRIX1, BUB3, BYSL, C12orf43, C19orf53, C1QBP, C1orf35, C1orf52, CALM3, CAMSAP3, CAPRIN1, CAPZA1, CAPZA2, CAPZB, CARS1, CBLL1, CBX3, CCAR2, CCDC137, CCDC86, CCNB1, CCNT1, CCT2, CCT5, CCT8, CDC27, CDC37, CDC5L, CDC73, CDK12, CDK9, CDKN2A, CEBPZ, CEP170, CHD3, CHD4, CHD8, CHERP, CHLSN, CHTOP, CIRBP, CKAP5, CLNS1A, CMAS, CMSS1, CNBP, COIL, COL4A1, COPRS, CORO1C, CPNE3, CPSF6, CSDE1, CSNK1D, CSNK1E, CSNK2A1, CSNK2B, CTDP1, CTR9, CTTNBP2NL, CYFIP2, DAP3, DARS1, DAXX, DBN1, DCAF16, DDA1, DDB1, DDX1, DDX17, DDX18, DDX20, DDX21, DDX23, DDX24, DDX27, DDX3X, DDX47, DDX49, DDX5, DDX50, DDX51, DDX54, DDX56, DEK, DGCR8, DHX15, DHX29, DHX30, DHX36, DHX37, DHX38, DHX40, DHX57, DHX9, DICER1, DIDO1, DIMT1, DKC1, DNAJA1, DNAJA2, DNAJC2, DNAJC7, DNMT1, DOCK7, DPY30, DRG1, DVL1, DYNLL1, EBNA1BP2, EDEM1, EEF1A1, EEF1B2, EEF1D, EEF1G, EEF2, EFTUD2, EIF2AK1, EIF2B4, EIF2S1, EIF2S2, EIF2S3, EIF3CL, EIF3E, EIF3G, EIF3I, EIF3L, EIF4A1, EIF4A3, EIF4B, EIF4G1, EIF6, ELAC2, ELAVL1, ELOA, ELOB, ELP1, EMD, EML4, EPHA8, EPRS1, ERH, ERI1, ESF1, EWSR1, EXOSC1, EXOSC10, EXOSC4, EXOSC9, FAM32A, FARSB, FASN, FAU, FBL, FIP1L1, FKBP1A, FKBP1C, FLNA, FLNC, FTSJ3, FUS, G3BP1, GADD45GIP1, GATAD2A, GATAD2B, GEMIN4, GEMIN5, GID8, GIGYF2, GLIPR2, GLYR1, GNL1, GNL2, GNL3, GNL3L, GOLGA2, GOLGA3, GOPC, GPATCH1, GPATCH4, GPATCH8, GRAMD1A, GRSF1, GRWD1, GSPT1, GTF2H4, GTF3C1, GTF3C2, GTF3C4, GTF3C5, GTPBP4, H1-1, H1-10, H1-2, H1-3, H1-4, H1-5, H2AC17, H2AC20, H2AC21, H2AJ, H2AX, H2AZ1, H2AZ2, H2BC12L, H2BC13, H2BC14, H2BC18, H3C12, H4C16, HACD3, HCFC1, HDAC1, HDAC2, HDLBP, HECTD1, HERC2, HEXIM1, HJURP, HMX3, HNRNPA0, HNRNPA1, HNRNPA1L2, HNRNPA2B1, HNRNPA3, HNRNPAB, HNRNPC, HNRNPD, HNRNPDL, HNRNPF, HNRNPH1, HNRNPH2, HNRNPH3, HNRNPK, HNRNPL, HNRNPLL, HNRNPM, HNRNPR, HNRNPU, HNRNPUL1, HNRNPUL2, HP1BP3, HSP90AA1, HSP90AB1, HSPA1B, HSPA1L, HSPA5, HSPA6, HSPA8, HSPA9, HSPD1, HTATSF1, HUWE1, IARS1, IGF2BP1, IGF2BP2, IGF2BP3, IK, ILF2, ILF3, IPO4, IQGAP1, IQGAP2, IRS4, IVNS1ABP, IWS1, JAK1, JMJD6, JUN, KARS1, KCTD17, KCTD2, KCTD5, KHDRBS1, KIF11, KIF2A, KIF2B, KIF2C, KPNA1, KPNA2, KPNB1, KRI1, KRR1, KRT2, KRT8, LARP1, LARP4, LARP7, LEMD3, LIMA1, LIMD1, LLPH, LMNA, LRCH3, LRRC59, LRRFIP1, LSM14A, LTV1, LUC7L, LUC7L2, LUC7L3, LYAR, LZTS2, MACROH2A1, MAGED2, MAP1B, MAP3K4, MAP3K7, MAP4, MAP7, MARK3, MATR3, MBD3, MCCC2, MCM5, MDN1, MED9, MEPCE, MGA, MIF, MORC3, MORF4L2, MOV10, MPG, MRM3, MRPL12, MRPL15, MRPL41, MRPL47, MRPS18B, MRPS22, MRPS23, MRPS26, MRPS27, MRPS35, MRPS5, MTA1, MTA2, MTA3, MTCL1, MTDH, MTREX, MYBBP1A, MYCBP, MYCBP2, MYH10, MYH9, MYL6, MYO1B, MYO1C, MYO1D, MYO6, NAP1L1, NAT10, NCAPD2, NCBP1, NCBP2, NEFH, NEFM, NEK9, NFX1, NHP2, NIFK, NISCH, NKAP, NKTR, NOC2L, NOC4L, NOL7, NOL9, NOLC1, NONO, NOP14, NOP2, NOP53, NOP56, NOP58, NOSIP, NPM1, NPM3, NRDC, NSA2, NSMCE3, NSRP1, NSUN2, NSUN5, NT5C2, NT5DC2, NUCLEOLIN, NUP155, NUP42, NVL, NXN, OBI1, OBSL1, OGFR, OTUD4, P4HB, PABPC1, PABPC4, PABPN1, PAF1, PARP1, PCBP1, PCBP2, PCM1, PDCD11, PDCD2L, PDIA3, PDIA4, PDIA6, PECR, PELP1, PES1, PFKFB3, PGAM5, PHAX, PHF5A, PHF6, PHF8, PHRF1, PIAS4, PIP5K1A, PKN2, PLK1, PNO1, POLDIP3, POLR1A, POLR1B, POLR1E, POLR1G, POLR2A, POLR2B, POLR2E, POLRMT, POP1, POP4, PPAN, PPAN-P2RY11, PPIL4, PPM1B, PPM1G, PPP1CA, PPP1CB, PPP1R12A, PPP2CA, PPP2R1A, PPP2R2A, PPP4R2, PPP6R1, PQBP1, PRC1, PRDX1, PRDX4, PRKDC, PRMT3, PRMT5, PRPF19, PRPF31, PRPF6, PRPF8, PRRC2A, PRRC2B, PRRC2C, PSMA5, PSMC4, PSMD3, PTBP1, PTGES3, PTOV1, PUM3, PURA, PURB, RABGGTB, RABL6, RACGAP1, RAD54L2, RAE1, RANBP1, RANBP2, RANBP9, RANGAP1, RARS1, RBBP4, RBBP6, RBBP7, RBM10, RBM14, RBM25, RBM27, RBM28, RBM3, RBM34, RBM39, RBM4, RBM42, RBM5, RBM6, RBM8A, RBMX, RBMXL3, RCC2, RCL1, RCOR2, RECQL4, REPIN1, RGPD2, RIF1, RIOK1, RIOK2, ROCK1, RPAP1, RPF2, RPL10, RPL10A, RPL11, RPL12, RPL13, RPL13A, RPL14, RPL15, RPL17, RPL18, RPL18A, RPL19, RPL21, RPL22, RPL22L1, RPL23, RPL23A, RPL24, RPL26, RPL27, RPL27A, RPL28, RPL29, RPL3, RPL30, RPL31, RPL32, RPL34, RPL35, RPL35A, RPL36, RPL36AL, RPL37, RPL37A, RPL38, RPL4, RPL5, RPL6, RPL7, RPL7A, RPL7L1, RPL8, RPLP0, RPLP1, RPLP2, RPRD2, RPS10, RPS11, RPS12, RPS13, RPS14, RPS15, RPS15A, RPS16, RPS17, RPS18, RPS19, RPS2, RPS23, RPS24, RPS25, RPS27, RPS27A, RPS27L, RPS28, RPS29, RPS3, RPS3A, RPS4X, RPS5, RPS6, RPS7, RPS8, RPS9, RRP12, RRP15, RRP1B, RRS1, RSBN1L, RSL1D1, RTCB, RUVBL1, SAP18, SART1, SART3, SBF1, SDAD1, SEC16A, SEC61B, SEC63, SERBP1, SF1, SF3A1, SF3A3, SF3B1, SF3B2, SF3B3, SF3B4, SF3B5, SF3B6, SFPQ, SGPL1, SIN3A, SIRT1, SKP1, SLAIN1, SLAIN2, SLC25A10, SLC25A13, SLC25A3, SLC25A5, SLC25A6, SLC4A1AP, SMARCA4, SMC2, SMC4, SMCHD1, SMG5, SMN1, SMN2, SMNDC1, SNRNP200, SNRNP40, SNRNP70, SNRPA1, SNRPB, SNRPD1, SNRPD2, SNRPD3, SNRPG, SNRPN, SNU13, SON, SPATS2L, SPIN1, SPINDOC, SPOUT1, SPTAN1, SPTBN1, SQSTM1, SRP14, SRP68, SRP9, SRPK1, SRPK2, SRRM1, SRRM2, SRRT, SRSF1, SRSF2, SRSF3, SRSF4, SRSF5, SRSF6, SRSF7, SRSF9, SSBP1, STAU1, STK3, STK38, STK38L, STRAP, STRBP, STRN4, SUB1, SUPT4H1, SUPT5H, SURF4, SUZ12, SYNCRIP, TAB1, TAB2, TAB3, TAF1C, TAF2, TAF4, TAF6L, TBCD, TBL2, TCAF1, TCEAL4, TCF25, TCOF1, TEX10, THAP11, THRAP3, THUMPD3, TMA16, TMOD3, TMPO, TNRC6B, TOE1, TP53, TPM3, TPM4, TPX2, TRA2A, TRA2B, TRIM25, TRIM28, TRIP6, TRMT1, TRMT1L, TSLIG3A, TSLIG3B, TSR1, TSSC4, TUBA1A, TUBA4A, TUBB, TUBB2B, TUBB3, TUBB4B, TUT7, TXN, TXNDC12, TXNDC5, TXNRD1, TYSND1, U2AF1, U2SURP, UBE2O, UBR5, UPF3B, USP11, USP15, USP39, USP5, USP9X, UTP14A, UTP25, VARS1, VCP, VIM, WDHD1, WDR26, WDR33, WDR36, WDR43, WDR6, WDR77, WDR81, XRCC5, XRCC6, XRN2, YBX1, YBX3, YLPM1, YTHDC2, YTHDF1, YWHAB, YWHAE, YWHAG, YWHAQ, YWHAZ, ZC3H15, ZC3H18, ZC3H4, ZC3H7B, ZC3HAV1, ZCCHC8, ZFC3H1, ZFR, ZMYND8, ZNF326, ZNF346, ZNF428, ZNF513, ZNF598, ZNF768, ZRANB2

Column: NIHMS1525330-supplement-Dataset_3.xlsx-Clone_6_vs_22_protein_list-Symbol
Caption: clones (DCAF16−/−) compared to three wild type DCAF16 clones (DCAF16+/+) (Supplementary Fig. 6a-c and **Supplementary Dataset 3**)
Genes (771): ABCF1, ABT1, ACAT1, ACIN1, ACTA1, ACTA2, ACTB, ACTBL2, ADAR, ADNP, AGTPBP1, AIMP1, ALDH18A1, ALDH2, ALYREF, ANAPC7, ANKHD1, ANKRD17, ANKRD28, ANKRD52, ANLN, AP3B1, AP3M1, APOBEC3C, ARGLU1, ARHGEF2, ARID2, ARID4B, ASCC3, ASPH, ATAD3A, ATP6V1A, ATP6V1B2, ATP6V1E1, ATP6V1G1, ATRX, ATXN2L, BAG2, BCAS2, BCLAF1, BICD2, BLM, BMS1, BOLA2B, BOP1, BRIX1, BUB3, BYSL, C1QBP, C1orf35, C1orf52, C8orf33, CAMSAP3, CAPRIN1, CAPZA1, CAPZA2, CAPZB, CARS1, CBX3, CC2D1A, CCDC137, CCDC86, CCNT1, CCT2, CCT4, CCT5, CCT8, CDC27, CDC5L, CDK9, CDKN2A, CEP170, CFAP20, CHD3, CHD4, CHD5, CHD8, CHERP, CHLSN, CHTOP, CIC, CKAP2, CKAP5, CLNS1A, CLSPN, COIL, COPA, COPRS, CORO1C, CPNE3, CPSF6, CRKL, CSDE1, CSNK1E, CSNK2A1, CSNK2A2, CSNK2B, CTTN, CTTNBP2NL, CYFIP2, DARS1, DAXX, DCAF16, DDA1, DDB1, DDX1, DDX17, DDX18, DDX20, DDX21, DDX23, DDX24, DDX28, DDX39B, DDX3X, DDX4, DDX47, DDX49, DDX5, DDX50, DDX51, DDX52, DDX54, DDX55, DDX56, DGCR8, DHX15, DHX30, DHX36, DHX57, DHX9, DIMT1, DKC1, DNAJA1, DNAJC7, DNMT1, DOCK7, DPY30, DRG1, DVL2, DVL3, DYNLL1, EBNA1BP2, ECD, EEF1A1, EEF1B2, EEF1D, EEF1G, EEF2, EFTUD2, EIF2AK1, EIF2B4, EIF2S1, EIF2S2, EIF2S3, EIF3D, EIF3G, EIF3I, EIF4A1, EIF4B, EIF4G1, EIF6, ELAC2, ELAVL1, ELOB, EMD, EPRS1, ERH, EWSR1, EXOSC10, EXOSC4, FAM120A, FAM32A, FARSB, FASN, FAU, FBL, FKBP1A, FKBP1C, FLNA, FLNB, FMR1, FNBP1, FTSJ3, FUS, FXR2, G3BP1, G3BP2, GAR1, GATAD2A, GATAD2B, GATD3, GEMIN5, GIGYF2, GNL2, GNL3, GOPC, GPATCH1, GPX4, GRAMD1A, GRSF1, GRWD1, GSE1, GSPT1, GSPT2, GTF2H2C_2, GTF2I, GTF3C1, GTF3C2, GTF3C3, GTF3C5, GTPBP1, GTPBP4, H1-0, H1-10, H1-2, H1-3, H1-4, H2AC1, H2AC17, H2AC20, H2AC21, H2AJ, H2AX, H2AZ1, H2AZ2, H2BC12L, H2BC13, H2BC14, H2BC18, H3-3B, H3-4, H3-7, H3C12, H4C16, HACD3, HARS1, HCFC1, HDAC1, HDAC2, HECTD1, HERC2, HEXIM1, HMX3, HNRNPA0, HNRNPA1, HNRNPA1L2, HNRNPA2B1, HNRNPA3, HNRNPAB, HNRNPC, HNRNPD, HNRNPDL, HNRNPF, HNRNPH1, HNRNPH2, HNRNPH3, HNRNPK, HNRNPL, HNRNPLL, HNRNPM, HNRNPR, HNRNPU, HNRNPUL1, HNRNPUL2, HP1BP3, HSP90AA1, HSP90AB1, HSPA1B, HSPA1L, HSPA2, HSPA5, HSPA6, HSPA8, HSPA9, HSPD1, HTATSF1, HUWE1, IGF2BP1, IGF2BP2, IGF2BP3, ILF2, ILF3, IPO4, IPO8, IRS4, IVL, IVNS1ABP, IWS1, JAK1, JMJD6, JUN, KCTD12, KCTD17, KCTD2, KCTD5, KDM1A, KHDRBS1, KIF11, KIF2B, KIF2C, KIFC1, KNOP1, KPNA2, KPNB1, KRI1, KRT1, LARP1, LARP7, LBR, LEMD3, LIMA1, LIMD1, LRCH2, LRCH3, LRRC59, LRRFIP1, LSM14A, LTV1, LUC7L, LUC7L2, LUC7L3, LYAR, MACROH2A1, MAGED2, MAP1B, MAP3K4, MAP3K7, MAP4, MATR3, MCCC2, MED4, MED9, MGA, MIF, MKI67, MLF2, MORC2, MORC3, MPLKIP, MRM3, MRPL15, MRPL21, MRPL24, MRPL4, MRPL43, MRPL52, MRPS22, MRPS26, MRPS28, MRPS5, MRPS7, MSL1, MTA1, MTA2, MTDH, MTHFD1L, MTREX, MYBBP1A, MYCBP, MYCBP2, MYH9, MYL12B, MYL6, MYO1C, MYO1D, NAA15, NAP1L1, NAT10, NCBP1, NEK9, NEMF, NFX1, NIFK, NISCH, NKRF, NOC2L, NOC3L, NOL9, NOLC1, NONO, NOP10, NOP16, NOP2, NOP56, NOP58, NPM1, NPM3, NRDC, NSA2, NSRP1, NSUN2, NSUN5, NT5C2, NT5DC2, NUCLEOLIN, NUP153, NUP155, NVL, NXN, OBSL1, OGFR, OTUD4, P4HB, PABPC1, PABPC4, PALM2AKAP2, PARP1, PBK, PCBP1, PCBP2, PCLAF, PCM1, PDCD11, PDCD2L, PDIA3, PDIA4, PDIA6, PECR, PELP1, PER1, PES1, PFDN2, PFKFB3, PGAM5, PHAX, PHF5A, PHF6, PHRF1, PIH1D1, PIP5K1A, PKN2, PLCD3, PLK1, PML, PNN, PNO1, POLDIP3, POLR1A, POLR1E, POLR1G, POLR2A, POLR2B, POLR2E, POLRMT, POP1, PPAN, PPAN-P2RY11, PPIA, PPIH, PPIL4, PPM1B, PPM1G, PPP1CA, PPP1CB, PPP1CC, PPP1R12A, PPP2CA, PPP2R1A, PPP2R2A, PPP4C, PPP4R2, PPP6R1, PPP6R3, PQBP1, PRDX1, PRDX4, PRMT1, PRMT5, PRPF19, PRPF31, PRPF6, PRPF8, PRRC2A, PRRC2B, PRRC2C, PSMD2, PSMD3, PTBP1, PTGES3, PTOV1, PURA, PURB, PWP1, PYM1, RACGAP1, RAD54L2, RANBP2, RANBP9, RANGAP1, RBBP4, RBBP7, RBM10, RBM14, RBM15, RBM25, RBM28, RBM3, RBM34, RBM39, RBM4, RBM42, RBM5, RBM6, RBMX, RCC2, RCL1, REPIN1, REXO4, RIOK1, RPA1, RPA3, RPF2, RPL10, RPL10A, RPL11, RPL12, RPL13, RPL13A, RPL14, RPL15, RPL17, RPL18, RPL18A, RPL19, RPL21, RPL22, RPL23, RPL23A, RPL24, RPL26, RPL27, RPL27A, RPL28, RPL29, RPL3, RPL30, RPL31, RPL32, RPL34, RPL35, RPL35A, RPL36, RPL36AL, RPL37A, RPL38, RPL39, RPL4, RPL5, RPL6, RPL7, RPL7A, RPL7L1, RPL8, RPLP0, RPLP1, RPLP2, RPS10, RPS11, RPS12, RPS13, RPS14, RPS15, RPS15A, RPS16, RPS17, RPS18, RPS19, RPS2, RPS23, RPS24, RPS25, RPS27, RPS27A, RPS27L, RPS28, RPS29, RPS3, RPS3A, RPS4X, RPS5, RPS6, RPS6KB2, RPS7, RPS8, RPS9, RRBP1, RRM1, RRP12, RRP15, RRP1B, RRS1, RSBN1, RSL1D1, RTCB, RUVBL1, SART1, SART3, SCNM1, SCRIB, SCRT2, SDAD1, SDE2, SEC63, SERBP1, SET, SF3A1, SF3A3, SF3B1, SF3B2, SF3B3, SF3B4, SF3B5, SF3B6, SFPQ, SFSWAP, SIN3A, SIPA1L3, SIRT1, SKIC2, SKP1, SLAIN1, SLC25A1, SLC25A10, SLC25A3, SLC25A5, SLC25A6, SLC4A1AP, SLIT2, SMARCA4, SMARCA5, SMARCC1, SMC2, SMC4, SMCHD1, SMN1, SMN2, SNRNP200, SNRNP40, SNRNP70, SNRPA, SNRPB, SNRPD1, SNRPD2, SNRPD3, SNRPN, SPIN1, SPINDOC, SPTAN1, SPTBN1, SPTY2D1, SQSTM1, SRP14, SRP9, SRPK1, SRRM2, SRSF1, SRSF10, SRSF2, SRSF3, SRSF4, SRSF5, SRSF6, SRSF7, SRSF9, SSB, STAU1, STAU2, STK38, STK38L, STRAP, STRN4, STUB1, SUB1, SUPT4H1, SUPT5H, SURF6, SUZ12, SYNCRIP, TAB1, TAB2, TAF2, TAF4, TAF6L, TARDBP, TBC1D10B, TBL2, TBL3, TCAF1, TCEAL1, TCERG1, TCF20, TCF25, TCOF1, THAP11, THRAP3, THUMPD3, TMPO, TNRC6B, TOE1, TOP1, TP53, TP53BP1, TPM3, TPM4, TPX2, TRA2A, TRA2B, TRIM25, TRIM28, TRIR, TRMT1, TRMT1L, TSLIG3A, TSR1, TSSC4, TUBA1A, TUBA4A, TUBB, TUBB4B, TXN, TXNDC12, TXNDC5, TXNL1, TXNRD1, TXNRD3, TYSND1, U2AF1, U2SURP, UBA1, UBA52, UBE2O, UBR5, URB1, USP11, USP15, USP39, USP7, USP9X, VARS1, VCP, VIM, WDR26, WDR33, WDR36, WDR43, WDR6, WDR70, WDR77, WDR81, XRCC5, XRCC6, XRN2, YBX1, YBX3, YLPM1, YTHDC1, YTHDC2, YTHDF1, YWHAB, YWHAE, YWHAG, YWHAQ, YWHAZ, ZC3H15, ZC3H18, ZC3H4, ZC3HAV1, ZFR, ZNF428, ZNF768

Column: NIHMS1525330-supplement-Dataset_3.xlsx-Average_ratio_of_KO_over_WT-Symbol
Caption: clones (DCAF16−/−) compared to three wild type DCAF16 clones (DCAF16+/+) (Supplementary Fig. 6a-c and **Supplementary Dataset 3**)
Genes (339): ABCF1, ACAT1, ACTA1, ACTB, ACTBL2, ADAR, ALDH18A1, ALYREF, ANKHD1, ANKRD17, APOBEC3C, ATP6V1B2, ATP6V1G1, ATXN2L, BCLAF1, BMS1, BRIX1, C1QBP, C1orf35, CAPRIN1, CAPZA1, CARS1, CDC5L, CDK9, CEP170, CHD4, CHD8, CHTOP, CKAP5, CLNS1A, CORO1C, CSNK2B, DCAF16, DDB1, DDX17, DDX18, DDX20, DDX21, DDX24, DDX3X, DDX5, DDX50, DDX54, DDX56, DHX15, DHX30, DHX36, DHX57, DHX9, DKC1, DOCK7, DRG1, DYNLL1, EBNA1BP2, EEF1A1, EEF1D, EFTUD2, EIF2AK1, EIF2S3, EIF4B, ERH, EXOSC10, FARSB, FASN, FAU, FBL, FKBP1A, FKBP1C, FLNA, FTSJ3, FUS, G3BP1, GATAD2A, GATAD2B, GNL2, GNL3, GOPC, GRAMD1A, GRSF1, GRWD1, GTF3C1, GTF3C2, GTF3C5, GTPBP4, H1-10, H1-2, H2AC17, H2AJ, H2AZ1, H2AZ2, H2BC14, H2BC18, H4C16, HDAC2, HEXIM1, HNRNPA0, HNRNPA1, HNRNPA1L2, HNRNPA2B1, HNRNPA3, HNRNPAB, HNRNPC, HNRNPD, HNRNPDL, HNRNPF, HNRNPH1, HNRNPH2, HNRNPK, HNRNPL, HNRNPM, HNRNPR, HNRNPU, HNRNPUL1, HNRNPUL2, HSPA1B, HSPA1L, HSPA5, HSPA6, HSPA8, HSPA9, HSPD1, HUWE1, IGF2BP1, IGF2BP3, ILF3, IRS4, JAK1, JMJD6, KCTD17, KCTD2, KCTD5, KHDRBS1, KIF11, KIF2C, KPNA2, KRI1, LARP1, MACROH2A1, MAP1B, MAP4, MATR3, MGA, MTA1, MTA2, MTDH, MTREX, MYBBP1A, MYCBP, NAP1L1, NAT10, NEK9, NIFK, NONO, NOP2, NOP56, NOP58, NPM1, NUCLEOLIN, NXN, P4HB, PABPC1, PABPC4, PCBP1, PCBP2, PDCD11, PDIA3, PDIA4, PDIA6, PES1, PHAX, PHF5A, PHF6, PNO1, POLDIP3, POLR1G, POLRMT, POP1, PPAN, PPAN-P2RY11, PPM1G, PPP1CB, PRDX1, PRDX4, PRMT5, PRPF19, PRPF31, PRPF8, PRRC2A, PRRC2C, PTBP1, PTOV1, RANBP2, RBBP4, RBM10, RBM14, RBMX, RCC2, RIOK1, RPL10, RPL10A, RPL11, RPL12, RPL13, RPL13A, RPL14, RPL15, RPL17, RPL18, RPL18A, RPL19, RPL21, RPL23, RPL23A, RPL24, RPL26, RPL27, RPL27A, RPL28, RPL29, RPL3, RPL30, RPL31, RPL32, RPL34, RPL35, RPL35A, RPL36, RPL37A, RPL38, RPL4, RPL5, RPL6, RPL7, RPL7A, RPL8, RPLP0, RPLP1, RPLP2, RPS10, RPS11, RPS12, RPS13, RPS14, RPS15, RPS15A, RPS16, RPS17, RPS18, RPS19, RPS2, RPS23, RPS24, RPS25, RPS27A, RPS28, RPS3, RPS3A, RPS4X, RPS5, RPS6, RPS7, RPS8, RPS9, RRP12, RRP1B, RRS1, RSL1D1, SEC63, SERBP1, SF3B1, SF3B2, SF3B3, SF3B5, SFPQ, SIN3A, SIRT1, SLC25A10, SLC25A5, SLC25A6, SLC4A1AP, SMCHD1, SMN2, SNRNP200, SNRPD1, SNRPD2, SNRPD3, SPIN1, SPINDOC, SPTAN1, SRP14, SRP9, SRPK1, SRRM2, SRSF1, SRSF3, SRSF7, SRSF9, STAU1, STK38, SUB1, SUPT4H1, SYNCRIP, TAB1, TAB2, TBL2, TCOF1, THRAP3, TPX2, TRA2A, TRA2B, TRIM28, TRMT1L, TUBA1A, TUBA4A, TUBB, TUBB4B, TXN, TXNDC12, TXNDC5, TXNRD1, U2SURP, UBE2O, UBR5, USP11, VIM, WDR26, WDR6, WDR77, XRCC5, XRN2, YBX1, YBX3, YTHDC2, YWHAB, YWHAE, YWHAQ, YWHAZ, ZC3H15, ZC3HAV1

Column: NIHMS1525330-supplement-Dataset_2.xlsx-FKBP12_NLS_10_µM_Rep1-Symbol
Caption: 10 µM compared to DMSO-treated control cells (Fig. 3d, Supplementary Fig. 5b, c, and **Supplementary Dataset 2**)
Genes (1692): AARS1, AASDH, AATF, ABCD3, ABCE1, ABCF1, ABCF2, ACACA, ACAT1, ACAT2, ACBD3, ACIN1, ACLY, ACOT8, ACTA1, ACTB, ACTBL2, ACTL6A, ACTR6, ADAR, ADCY2, AFDN, AFG2A, AFG2B, AGAP3, AGK, AGO2, AGTPBP1, AHCYL1, AHNAK, AIFM1, AIMP1, AIMP2, AK2, AKAP8L, ALB, ALDH18A1, ALDOA, ALPK3, ALYREF, ANAPC1, ANAPC10, ANAPC4, ANAPC7, ANK3, ANKHD1, ANKRD17, ANKRD18B, ANKRD28, ANKRD36, ANKRD52, ANKS1A, ANLN, ANP32B, AP3B1, AP3D1, AP3M1, AP3S1, APOB, APOBEC3C, AQR, ARAP2, ARHGEF2, ARID2, ARID4B, ARIH1, ARMC8, ARRB2, ASCC3, ASF1B, ASPH, ASPM, ATAD3A, ATAD3B, ATG3, ATP13A5, ATP1A1, ATP5F1A, ATP5F1B, ATP5F1C, ATP6V1A, ATP6V1B2, ATP6V1D, ATP6V1E1, ATP6V1F, ATP6V1G1, ATP9A, ATXN2, ATXN2L, AURKA, AURKB, AVEN, BAG1, BAG2, BAG6, BANF1, BBX, BCAS2, BCCIP, BCL2L11, BCLAF1, BCOR, BCR, BEND3, BICD2, BIRC6, BLM, BLOC1S6, BLTP3A, BMS1, BOLA2B, BOP1, BPTF, BRINP3, BRIX1, BRMS1L, BTF3, BUB3, BUD23, BYSL, C12orf43, C1QBP, C1orf35, C1orf52, C1orf56, C2CD5, C8orf33, CACNA2D2, CACYBP, CAD, CALM3, CAMK2D, CAMK2G, CAMSAP2, CAMSAP3, CANX, CAPRIN1, CAPZA1, CAPZB, CARM1, CARS1, CBS, CBX1, CBX3, CBX6, CCAR2, CCDC124, CCDC137, CCDC15, CCDC47, CCDC59, CCDC6, CCDC60, CCDC86, CCDC9B, CCNB1, CCNT1, CCT2, CCT3, CCT4, CCT5, CCT6A, CCT7, CCT8, CD2AP, CD2BP2, CDC16, CDC27, CDC40, CDC42BPA, CDC5L, CDC6, CDC73, CDK1, CDK12, CDK13, CDK2, CDK9, CDKAL1, CDKN2A, CDSN, CEBPZ, CEP170, CERT1, CETN2, CFAP20, CFL1, CGGBP1, CHCHD4, CHD1, CHD3, CHD4, CHD8, CHERP, CHLSN, CHORDC1, CHTOP, CIAPIN1, CILP, CIRBP, CIT, CKAP2, CKAP4, CKAP5, CKB, CKMT1B, CLK2, CLNS1A, CLPB, CLTC, CMAS, CMSS1, CNBP, CNN3, COA7, COG4, COL27A1, COL4A4, COL5A2, COPA, COPB1, COPB2, COPRS, COPS6, CORO1B, CORO1C, CPNE3, CPSF1, CPSF2, CPSF3, CPSF4, CPSF6, CRCP, CREB3L1, CREB3L2, CRKL, CRNKL1, CSDE1, CSNK1A1, CSNK1E, CSNK2A1, CSNK2A2, CSNK2B, CSTB, CTCF, CTH, CTIF, CTNNA1, CTNNB1, CTNND1, CTPS1, CTR9, CTTNBP2, CTTNBP2NL, CTU1, CUL4A, CUL4B, CWC25, CYCS, CYLC1, CYP4X1, DACT3, DAP3, DARS1, DAXX, DBR1, DCAF13, DCAF16, DCAF7, DCD, DCTN1, DDB1, DDOST, DDT, DDTL, DDX1, DDX10, DDX17, DDX18, DDX20, DDX21, DDX24, DDX27, DDX28, DDX31, DDX39B, DDX3X, DDX3Y, DDX41, DDX47, DDX49, DDX5, DDX50, DDX51, DDX52, DDX54, DDX55, DDX56, DDX6, DECR1, DEK, DENR, DFFA, DGCR8, DHPS, DHX15, DHX29, DHX30, DHX36, DHX37, DHX57, DHX9, DICER1, DIMT1, DIP2A, DKC1, DLAT, DLG2, DMXL1, DMXL2, DNAAF10, DNAAF9, DNAH12, DNAH3, DNAJA1, DNAJA2, DNAJA3, DNAJC2, DNAJC7, DNAJC8, DNM1L, DNMT1, DOCK7, DOCK9, DOK7, DPY30, DRG1, DSC1, DSG1, DSP, DSTN, DTL, DVL2, DYNC1H1, DYNC2I1, DYNLL1, EAPP, EBNA1BP2, ECD, EDC3, EED, EEF1A1, EEF1B2, EEF1D, EEF1E1, EEF1G, EEF2, EEF2K, EEFSEC, EFTUD2, EIF2A, EIF2AK2, EIF2AK4, EIF2B1, EIF2B2, EIF2S1, EIF2S2, EIF2S3, EIF3A, EIF3B, EIF3CL, EIF3D, EIF3E, EIF3F, EIF3G, EIF3H, EIF3I, EIF3L, EIF3M, EIF4A1, EIF4A3, EIF4B, EIF4E, EIF4E2, EIF4G1, EIF5AL1, EIF5B, EIF6, ELAC2, ELAVL1, ELL, ELOA, ELOB, ELOC, ELP1, ELP2, EMG1, ENO1, EPB41, EPB41L3, EPB41L5, EPG5, EPHB4, EPRS1, ERAL1, ERCC2, ERH, ERP44, ESF1, EWSR1, EXOSC1, EXOSC10, EXOSC2, EXOSC3, EXOSC4, EXOSC5, EXOSC7, EXOSC8, EXOSC9, EZH2, FABP5, FAF2, FAM117B, FAM120A, FAM78A, FARSA, FARSB, FASN, FAU, FBL, FBXO11, FCF1, FHL2, FIBP, FIP1L1, FKBP1A, FKBP1B, FKBP1C, FKBP4, FLACC1, FLG2, FLII, FLNA, FLNB, FMR1, FNBP4, FOXC1, FOXK1, FRG1, FSAF1, FTSJ3, FUBP3, FUS, FXR1, FXR2, G3BP1, G3BP2, GANAB, GAPDH, GAPVD1, GAR1, GART, GATAD2A, GATAD2B, GATD1, GCN1, GEMIN4, GEMIN5, GEMIN6, GEMIN7, GEMIN8, GID8, GIGYF2, GLP2R, GLRX, GLYR1, GMPPA, GMPS, GNB1L, GNGT2, GNL2, GNL3, GOLGA2, GOLGA4, GOPC, GORAB, GOT2, GPANK1, GPATCH4, GPATCH8, GPC4, GPHN, GPI, GPN1, GREB1L, GRN, GRPEL1, GRSF1, GRWD1, GSE1, GSPT1, GSPT2, GSTP1, GTF2F1, GTF2F2, GTF2H2C_2, GTF2I, GTF3C1, GTF3C2, GTF3C3, GTF3C4, GTF3C5, GTF3C6, GTPBP1, GTPBP10, GTPBP4, GYG1, GYS1, H1-10, H1-2, H1-6, H2AC1, H2AC17, H2AC20, H2AJ, H2AX, H2AZ1, H2AZ2, H2BC13, H2BC14, H2BC18, H2BC21, H2BC26, H3-3B, H3-7, H3C12, H4C16, HACD3, HADHA, HADHB, HARS1, HAT1, HCFC1, HDAC1, HDAC2, HDGF, HDGFL2, HDLBP, HECTD1, HERC1, HERC2, HEXIM1, HMGB1, HMX3, HNRNPA0, HNRNPA1, HNRNPA1L2, HNRNPA2B1, HNRNPA3, HNRNPAB, HNRNPC, HNRNPD, HNRNPDL, HNRNPF, HNRNPH1, HNRNPH2, HNRNPH3, HNRNPK, HNRNPL, HNRNPLL, HNRNPM, HNRNPR, HNRNPU, HNRNPUL1, HNRNPUL2, HOOK1, HP1BP3, HPRT1, HR, HRNR, HSD17B10, HSP90AA1, HSP90AB1, HSP90B1, HSPA14, HSPA1B, HSPA1L, HSPA4, HSPA4L, HSPA5, HSPA6, HSPA8, HSPA9, HSPD1, HSPH1, HTATSF1, HUWE1, HYPK, IARS1, IBA57, IGF2BP1, IGF2BP2, IGF2BP3, IK, ILF2, ILF3, IMP4, IMPDH2, ING2, INIP, INTS14, IPO4, IPO5, IPO8, IQGAP1, IRS4, ISY1, IVNS1ABP, IWS1, JAK1, JMJD6, JUN, JUP, KARS1, KCTD17, KCTD2, KCTD5, KDM4A, KHDRBS1, KHSRP, KIAA1217, KIF11, KIF12, KIF14, KIF16B, KIF1A, KIF20B, KIF27, KIF2A, KIF2C, KIF4A, KNOP1, KPNA1, KPNA2, KPNA3, KPNA4, KPNA5, KPNA6, KPNB1, KPRP, KRI1, KRR1, KRT1, KRT10, KRT13, KRT14, KRT15, KRT16, KRT17, KRT2, KRT25, KRT28, KRT3, KRT5, KRT6A, KRT78, KRT79, KRT9, KTN1, LACTB, LARP1, LARP4, LARP4B, LARP7, LARS1, LAS1L, LBR, LDHB, LEMD3, LENG8, LEO1, LIG1, LIG3, LIMA1, LIMD1, LIN28B, LLPH, LMNB1, LRCH2, LRCH3, LRPPRC, LRRC47, LRRC59, LRRFIP1, LSG1, LSM14A, LSM14B, LSM2, LSM3, LSM4, LTV1, LUC7L, LUC7L2, LYAR, MACF1, MACROH2A1, MACROH2A2, MAP1A, MAP1B, MAP1S, MAP3K11, MAP3K4, MAP3K7, MAP4, MAP7, MAP7D3, MAPRE2, MARK2, MAST1, MAT2A, MATR3, MAZ, MBD3, MCC, MCCC2, MCM3, MCM4, MCM5, MCM7, MCMBP, MCTS1, MDH2, MDN1, MED1, MED12L, MED28, MEN1, MEPCE, METAP1, METAP2, METTL17, MEX3C, MGA, MIB1, MICU2, MID1, MIER1, MIF, MIS18A, MKI67, MKLN1, MKRN2, MMS19, MNAT1, MOB4, MOGS, MORC2, MORF4L1, MORF4L2, MOV10, MPHOSPH10, MPHOSPH6, MRE11, MRFAP1, MRM3, MROH1, MROH2B, MRPL1, MRPL10, MRPL11, MRPL12, MRPL15, MRPL16, MRPL19, MRPL20, MRPL21, MRPL23, MRPL24, MRPL27, MRPL28, MRPL3, MRPL32, MRPL33, MRPL35, MRPL37, MRPL38, MRPL39, MRPL4, MRPL40, MRPL41, MRPL42, MRPL43, MRPL45, MRPL46, MRPL47, MRPL48, MRPL49, MRPL50, MRPL52, MRPL53, MRPL54, MRPL55, MRPL9, MRPS10, MRPS11, MRPS12, MRPS16, MRPS17, MRPS18B, MRPS18C, MRPS2, MRPS22, MRPS23, MRPS24, MRPS25, MRPS27, MRPS30, MRPS31, MRPS34, MRPS35, MRPS6, MRPS7, MRPS9, MRTO4, MSI2, MTA1, MTA2, MTA3, MTDH, MTHFD1L, MTHFD2, MTMR1, MTMR3, MTOR, MTPAP, MTPN, MTREX, MYBBP1A, MYCBP, MYCBP2, MYH10, MYH11, MYH7B, MYH9, MYL6, MYO1B, MYO1C, MYO3B, MYO6, MYO9B, NAA10, NAA15, NAA35, NAA38, NACA, NAF1, NAP1L1, NAP1L4, NASP, NAT10, NBN, NCAN, NCAPG, NCAPH, NCBP1, NCOA5, NDUFA5, NDUFAB1, NEB, NECTIN4, NEK1, NEK9, NEMF, NEURL4, NF1, NFKB1, NFKB2, NFX1, NGRN, NHP2, NIFK, NIP7, NISCH, NKAP, NKRF, NKTR, NME1, NME2, NOA1, NOB1, NOC2L, NOC3L, NOC4L, NOCT, NOL10, NOL11, NOL12, NOL6, NOL7, NOL8, NOL9, NOLC1, NONO, NOP14, NOP16, NOP2, NOP53, NOP56, NOP58, NOP9, NPM1, NPM3, NRDC, NSA2, NSD2, NSRP1, NSUN2, NSUN4, NSUN5, NT5C2, NT5DC2, NUCLEOLIN, NUDCD1, NUDT21, NUFIP1, NUFIP2, NUMA1, NUP133, NUP153, NUP155, NUP42, NUP50, NUP62, NUP98, NVL, NXF1, NXN, NXPH1, OBSL1, OGFR, OGT, OLA1, OPA1, OSBP, OSBPL1A, OSBPL3, OSBPL6, OSBPL8, OTUB1, OTUD4, P2RX1, P4HB, PA2G4, PABPC1, PABPC1L, PABPC3, PABPC4, PABPN1, PAF1, PAICS, PAK1IP1, PALLD, PARP1, PARP2, PATL1, PBK, PCBP1, PCBP2, PCDH15, PCDHA2, PCDHA8, PCF11, PCGF6, PCMT1, PDCD11, PDCD2L, PDHA1, PDIA3, PDIA4, PDIA5, PDIA6, PDS5B, PDZD11, PECR, PELP1, PER1, PES1, PFAS, PFDN2, PFKFB2, PFKFB3, PGAM5, PGK1, PGRMC1, PHAX, PHB1, PHC2, PHF3, PHF5A, PHF6, PHGDH, PIAS4, PIH1D1, PIK3C2A, PIP4K2B, PIP5K1A, PITRM1, PKHD1, PKM, PKN2, PLD1, PLEKHA5, PLK1, PLRG1, PLS3, PMPCB, PNN, PNO1, PNPLA6, PNPO, POF1B, POLD2, POLDIP3, POLR1A, POLR1B, POLR1C, POLR1D, POLR1E, POLR1G, POLR2A, POLR2B, POLR2C, POLR2E, POLR2H, POLR2I, POLR2L, POLRMT, POP1, POP4, POP7, POTEE, POU2F2, PPAN, PPAN-P2RY11, PPIA, PPIE, PPIH, PPIL4, PPM1B, PPM1G, PPP1CA, PPP1CB, PPP1CC, PPP1R10, PPP1R12A, PPP2CA, PPP2R1A, PPP2R2A, PPP2R5D, PPP4C, PPP6C, PPP6R1, PPP6R3, PRC1, PRDX1, PRDX2, PRDX3, PRDX4, PRDX6, PRKAA2, PRKAR2A, PRKCZ, PRKDC, PRKRA, PRKX, PRMT1, PRMT3, PRMT5, PRP4K, PRPF18, PRPF19, PRPF3, PRPF31, PRPF4, PRPF40A, PRPF6, PRPF8, PRPS1, PRR14, PRRC2A, PRRC2B, PRRC2C, PRSS2, PRSS3, PSIP1, PSMA1, PSMA2, PSMA3, PSMA4, PSMA5, PSMA6, PSMA7, PSMB1, PSMB2, PSMB4, PSMB5, PSMB6, PSMB7, PSMC2, PSMC3, PSMC4, PSMC5, PSMC6, PSMD1, PSMD10, PSMD13, PSMD14, PSMD2, PSMD6, PSMD7, PSME3, PTBP1, PTBP2, PTCD3, PTGES3, PTK2, PTPRG, PTRH1, PUF60, PUM1, PUM3, PURA, PURB, PWP1, PWP2, PYCR3, PYM1, QPCT, QPRT, RAB11FIP1, RAB3GAP1, RABGAP1, RABL6, RACK1, RAD18, RAD50, RAD54L2, RAE1, RAG1, RALGAPB, RALY, RAN, RANBP1, RANBP10, RANBP2, RANBP9, RANGAP1, RAP1GAP2, RARS1, RB1CC1, RBBP4, RBBP6, RBBP7, RBM10, RBM14, RBM15, RBM17, RBM19, RBM25, RBM27, RBM28, RBM3, RBM33, RBM34, RBM39, RBM4, RBM42, RBM4B, RBM5, RBM6, RBM7, RBM8A, RBMS1, RBMX, RC3H1, RCC2, REC8, REL, REPIN1, REXO4, RFC4, RFC5, RIF1, RING1, RIOK1, RIOX2, RMP64, RNF113A, RNF138, RNF2, RNF213, RNF220, RNH1, RNPS1, ROCK1, RPA2, RPA3, RPAP2, RPF1, RPF2, RPGR, RPL10, RPL10A, RPL10L, RPL11, RPL12, RPL13, RPL13A, RPL14, RPL15, RPL17, RPL18, RPL18A, RPL19, RPL21, RPL22, RPL22L1, RPL23, RPL23A, RPL24, RPL26, RPL27, RPL27A, RPL28, RPL29, RPL3, RPL30, RPL31, RPL32, RPL34, RPL35, RPL35A, RPL36, RPL36AL, RPL37A, RPL38, RPL39, RPL3L, RPL4, RPL5, RPL6, RPL7, RPL7A, RPL7L1, RPL8, RPLP0, RPLP1, RPLP2, RPN1, RPP21, RPP25L, RPP30, RPP40, RPS10, RPS11, RPS12, RPS13, RPS14, RPS15, RPS15A, RPS16, RPS17, RPS18, RPS19, RPS2, RPS20, RPS23, RPS24, RPS25, RPS27, RPS27A, RPS27L, RPS28, RPS29, RPS3, RPS3A, RPS4X, RPS5, RPS6, RPS7, RPS8, RPS9, RPSA2, RRBP1, RRM1, RRP1, RRP12, RRP15, RRP1B, RRP7A, RRP8, RRS1, RSBN1L, RSL1D1, RSL24D1, RTCB, RTRAF, RTTN, RUVBL1, RUVBL2, S100A7, S1PR4, SAFB, SAP18, SAP30, SART1, SBF1, SCAF1, SCAF11, SCOC, SCRIB, SDAD1, SDCBP, SDE2, SDHA, SEC13, SEC16A, SEC23A, SEC63, SEH1L, SENP3, SERBP1, SET, SETD1A, SETD2, SF1, SF3A1, SF3A2, SF3A3, SF3B1, SF3B2, SF3B3, SF3B4, SF3B5, SF3B6, SFPQ, SFSWAP, SHC1, SHMT2, SIN3A, SIRT1, SKIC8, SKP1, SLAIN1, SLC1A3, SLC25A10, SLC25A22, SLC25A5, SLC4A1AP, SLIRP, SLIT2, SLK, SLMAP, SLX4, SLX9, SMARCA1, SMARCA4, SMARCA5, SMARCAD1, SMARCC1, SMARCC2, SMARCD1, SMARCD2, SMARCE1, SMC1A, SMC2, SMC3, SMC4, SMCHD1, SMG5, SMN1, SMN2, SMNDC1, SMU1, SMYD5, SND1, SNRNP200, SNRNP40, SNRNP70, SNRPA, SNRPA1, SNRPB2, SNRPC, SNRPD1, SNRPD2, SNRPD3, SNRPE, SNRPF, SNRPG, SNRPN, SNU13, SNW1, SON, SPAG5, SPATA31H1, SPATS2L, SPIN1, SPIN2B, SPINDOC, SPOUT1, SPTAN1, SPTBN1, SPTBN4, SREK1, SRGAP2, SRP14, SRP9, SRPK1, SRPK2, SRRM2, SRRT, SRSF1, SRSF10, SRSF3, SRSF4, SRSF5, SRSF6, SRSF7, SRSF9, SSB, SSRP1, ST13, STARD10, STAU1, STAU2, STK11, STK26, STK38, STK38L, STRAP, STRBP, STRIP1, STRN, STRN3, STRN4, SUB1, SUGP2, SUPT4H1, SUPT5H, SURF6, SUZ12, SYMPK, SYNCRIP, SYNE1, SYNE2, TAB1, TACC3, TADA2B, TAF1, TAF15, TAF1B, TAF1C, TAF1L, TAF2, TAF4, TAF5, TARBP2, TARDBP, TBC1D10B, TBC1D4, TBL2, TBL3, TBX10, TCEAL1, TCERG1, TCF25, TCOF1, TCP1, TDRKH, TECR, TENM2, TERF2, TEX10, TFB1M, THAP11, THBS2, THOC1, THOC2, THOC3, THOC5, THOC6, THRAP3, THUMPD3, THYN1, TIPRL, TJP2, TKTL1, TLK1, TMA16, TMOD3, TMPO, TMTC1, TNKS, TNN, TNRC6B, TOE1, TOGARAM2, TOP1, TOP2A, TOP2B, TOPBP1, TOR1B, TP53, TP53BP1, TPI1, TPM3, TPM4, TPR, TPX2, TRA2A, TRA2B, TRIM25, TRIM26, TRIM28, TRIM39-RPP21, TRIP4, TRIP6, TRMT1, TRMT10C, TRMT11, TRMT112, TRMT1L, TRMT2A, TRMT6, TRMT61A, TRMT61B, TRRAP, TRUB1, TSLIG2, TSLIG3A, TSLIG3B, TSPYL1, TSR1, TTC28, TTC29, TTN, TUBA1A, TUBA4A, TUBB, TUBB3, TUBB4B, TUBB6, TUBG1, TUFM, TUT4, TUT7, TXN, TXN2, TXNDC12, TXNDC5, TXNL1, TXNRD1, TXNRD2, TXNRD3, U2AF1, U2AF2, U2SURP, UACA, UBA1, UBAP2, UBAP2L, UBE2L3, UBE2O, UBE3A, UBE4A, UBR5, UCHL1, UGGT1, UGT1A3, UHRF1, UPF1, UPF3B, UQCRC1, UQCRH, URB1, URB2, USP10, USP11, USP15, USP24, USP36, USP39, USP47, USP5, USP7, USP9X, UTP14A, UTP14C, UTP18, UTRN, VARS1, VAV1, VAV3, VCP, VDAC1, VDAC2, VIM, WDHD1, WDR12, WDR18, WDR26, WDR3, WDR33, WDR36, WDR43, WDR46, WDR5, WDR55, WDR6, WDR74, WDR77, WDR81, WDR82, WEE1, WIZ, WNK2, WRNIP1, WTAP, XPO7, XRCC5, XRCC6, XRN2, XTBD1, YARS2, YBX1, YBX3, YPEL5, YTHDC1, YTHDC2, YTHDF1, YTHDF2, YWHAB, YWHAE, YWHAG, YWHAH, YWHAQ, YWHAZ, ZBTB11, ZBTB2, ZBTB24, ZC2HC1A, ZC3H11A, ZC3H13, ZC3H14, ZC3H15, ZC3H4, ZC3H7B, ZC3HAV1, ZC3HAV1L, ZCCHC3, ZCCHC8, ZEB1, ZFC3H1, ZFP37, ZFR, ZKSCAN8, ZMYM6, ZNF184, ZNF207, ZNF24, ZNF277, ZNF326, ZNF346, ZNF460, ZNF48, ZNF512, ZNF513, ZNF564, ZNF574, ZNF586, ZNF598, ZNF622, ZNF629, ZNF638, ZNF668, ZNF689, ZNF768, ZNF786, ZNF787, ZNF805, ZNRD2, ZRANB2
